Gene lists read by software from the paper's tables and supplementary files (Rummagene). Names were converted to human gene symbols, whatever the organism studied; row order is not kept.

Genes (7): GAPDH NPY4R NPY MC4R MC1R NPY5R POMC
Column: main.nxml-Table_2-Gene

Paper: PMC12666714
